Source: Rummagene, which extracts columns of genes from supplementary tables. Genes are given as human symbols even where the study used another organism, and not in the table's order.

Genes (18): CARD8, DNLZ, ECT2, FAF1, FASLG, IRAK1, LGALS1, NFKBIB, NKIRAS1, NKRF, PDCD11, PPM1A, PPP5C, TAB2, TANK, TMEM9B, ZDHHC17, ZNF675
Column: v1.xml-Table_2-Symbol

Genes (9): MT1E, MT1F, MT1G, MT1H, MT1M, MT1X, MT2A, MT3, TESMIN
Column: v1.xml-Table_3-Symbol

Genes (5): MT1E, MT1G, MT1M, MT1X, MT2A
Column: v1.xml-Table_4-Symbol

Paper: PMC3521841
